Source: Rummagene, which extracts columns of genes from supplementary tables. Genes are given as human symbols even where the study used another organism, and not in the table's order.

Genes (9): NFATC1 MTHFR SHBG VEGFA CALCR HSD11B1 ALPL CLCN7 IL6
Column: ijerph-18-12168.nxml--Acronym
Caption: on the profile of genes involved in osteoporosis due to their relevance in aging (**Table 1**)  Transcriptomic profile affected by t-BHP exposure. Effects of t-BHP in gene expression of 7-day-differentiated cells. The analysis is focused on osteoporosis pathways. The effects of E2 and DHT pre-treatment are also shown. The red arrows indicate the t-BHP effect, the green arrows indicate the recovery of gene expression induced by DHT or E2, C indicates the control groupALPLCALCRCLCN7HSD11B1IL6IL6-RAMTHFRNFATC1RUNX-2SHBGTNFSR11B1VEGFA

Paper: PMC8621144
